Paper: PMC6933652
Gene lists read by software from the paper's tables and supplementary files (Rummagene). Names were converted to human gene symbols, whatever the organism studied; row order is not kept.

Column: 12864_2019_6412_MOESM7_ESM.docx-0-Symbol
Caption: the gene. When ordered, the overall importance score decayed quickly (Fig. 3a). Among the 1**7**  Additional file 7: Table S4. Annotation of the ten marker genes
Genes (10): CCDC69 CCL19 CCL21 JAML CYTIP C1S IL7R CCL22 RHOH CSF2RB
